Paper: PMC9640561
Gene lists read by software from the paper's tables and supplementary files (Rummagene). Names were converted to human gene symbols, whatever the organism studied; row order is not kept.

Column: 41398_2022_2236_MOESM2_ESM.xlsx-Sheet2-Unnamed_14
Caption: We identified a total of **1**  Supplementary table 1 | Differentially methylated positions (DMPs) identified in the case-control study
Genes (355): ABCG1, ABLIM2, ACACA, ACACB, ACAD11, ADAM19, ADI1, ADRB2, ADSL, AFAP1, AGFG2, AHNAK2, AIMP1, AKAP12, ANAPC7, AP2A2, APOM, ARF4, ARGFX, ARMC6, ARNT, ATG4B, ATOSA, ATP5MJ, BCL11B, BCL7C, BIK, BLVRB, BSN, BST2, BZW2, C11orf58, C1orf210, C2orf68, C3orf70, CA10, CABIN1, CACNA1A, CACYBP, CCNH, CCT6A, CD8A, CDHR5, CEACAM19, CFAP418, CHD8, CITED2, CLASP1, CNIH4, CNOT1, COL11A2, COL27A1, COX8A, CPLX3, CTBP2, CUL2, CYB5D1, DEK, DENND5B, DGKI, DIAPH3, DICER1, DIDO1, DIP2C, DNAJC5, DNASE2, DNMBP, DPM3, DTWD2, DUSP4, DUXA, DYNC2I2, E2F3, ECH1, EEF1AKMT1, EGFLAM, EIF1, ELFN2, ENAH, ENTREP2, EPHA3, ERC2, ERF, ESCO1, ESRRB, EZH2, FADS6, FAM170A, FASN, FAT4, FBXW8, FBXW9, FCGBP, FES, FGFR1, FKBP1A, FLAD1, FOLR1, FOXP4, FZD2, GADD45A, GADD45G, GADD45GIP1, GALNT3, GALNT5, GALNT9, GCH1, GET1, GET4, GHDC, GJA9, GLI2, GLI3, GLS2, GON4L, GPHN, GPN2, GRAMD2B, GRIP2, GSE1, GSS, HDAC7, HDIP1, HMBS, HMCES, HMGXB3, HSCB, HTR3B, IER3, IGFBPL1, IGHMBP2, IL12RB1, IL15RA, IMPA1, IRAK1BP1, JAKMIP3, JPT1, KCNG1, KCNMB2, KCNQ2, KDM2B, KLF12, LAPTM4B, LATS2, LGALS7B, LONP1, LRRC43, LRRC8D, LSM2, LTBR, LTN1, LY6G5C, MAML3, MAN1B1, MAPK8IP3, MBOAT7, MCCC2, MCF2L, MCU, MESP1, MEST, METTL16, MIEF2, MIEN1, MIS12, MISP, MLF2, MNS1, MPHOSPH8, MRPL18, MTA1, MTIF3, MUTYH, MYADM, NAA60, NAT1, NCKAP5, NDUFA13, NDUFAB1, NDUFC1, NEDD4L, NFAT5, NIBAN1, NKIRAS2, NNAT, NOL11, NOP58, NPR3, NR2F1, NRDC, NRN1, NSD2, NUP62, NUPR1, NWD1, OGA, OGDH, OGFOD3, PABPC1, PALM, PANK2, PANK3, PANX2, PARD3B, PAX1, PCBP3, PDE5A, PDGFRB, PDPN, PEX11G, PFAS, PFDN2, PFKFB3, PGLS, PHACTR3, PHC2, PHLPP2, PHYH, PIK3IP1, PIK3R1, PJA2, PKIA, PKNOX1, PKNOX2, PLA2G4D, PLEKHM3, PLPPR2, PPFIA1, PPFIA3, PRAG1, PRDM15, PRPF8, PSMA7, PSMB4, PSMC3, PTBP1, PTDSS2, PTK2B, PTPMT1, PTPN2, PTPN9, PTPRJ, PTTG1IP, PUM1, PURA, QTGAL, R3HDM2, RALGDS, RANBP2, RASSF1, RBM44, REEP3, REEP4, RELCH, RGS6, RGS9, RIOK3, RIPK2, RITA1, RNF125, RNF138, ROMO1, RPN1, RPRD2, RPS6KA2, RPS9, RXRB, RXRG, S100PBP, SAMD3, SAR1A, SCARA3, SCN1A, SEPHS2, SERPINB12, SESN1, SEZ6L2, SH2D4B, SH3GL1, SKI, SLC13A2, SLC14A2, SLC16A14, SLC18A1, SLC18A2, SLC25A20, SLC25A41, SLC37A2, SLC38A7, SLC47A1, SLC8A1, SMAD4, SMAD6, SMAGP, SNTA1, SORD, SPHK1, SPN, SWAP70, SYCE2, SYDE2, TAF15, TAFA5, TAOK2, TARDBP, TFEB, TFIP11, TIPE1, TLDC2, TMA16, TMEM132D, TMEM150A, TMEM150B, TMEM168, TNFRSF10A, TNXB, TPGS1, TRAPPC6B, TRIT1, TRMT61A, TSR1, TTK, TTLL1, TXN2, UACA, ULK1, UPK1A, URB1, UTP20, VAPA, VAV1, VRK3, WASF2, WFDC2, WNT7B, WSB1, YES1, ZBTB10, ZBTB22, ZDHHC5, ZFAND4, ZFTRAF1, ZFYVE19, ZNF30, ZNF460, ZNF517, ZNF541, ZNF574, ZNF611, ZNF614, ZNF697, ZNF70, ZNF709, ZSCAN31, ZSWIM3

Column: 41398_2022_2236_MOESM6_ESM.xlsx-Sheet1-Unnamed_14
Caption: We detected **5**  Supplementary table 5 | Differentially methylated positions (DMPs) identified between GAD and OCD
Genes (114): AACS, ACIN1, AGAP1, AMIGO2, APPL1, ARB2A, ARHGAP15, C1orf198, CBLB, CBX8, CCDC122, CCN5, CD5, CDC42SE1, CDH23, CDH24, CEP112, CLTCL1, CMPK2, CNRIP1, CNTN4, COL11A2, COL2A1, CPAMD8, CREB1, CXCR1, DNAAF5, DPP9, EFCAB5, EIF2AK2, EPHA2, EPHA8, ERCC3, FKBP10, GNG4, GPR45, GRB2, H4C7, HBP1, HIC1, HMCN1, HOXB2, HSPG2, IGF1R, ITPRID1, JAK2, KARS1, KIF17, KIF25, LDLRAP1, LEKR1, LIN37, LPCAT1, LTV1, MAF1, MAFK, MAPT, MARCKS, MCC, MCF2L, MRTFB, MYL12A, MYO10, MYT1L, NAP1L4, NECAB3, NPC2, PANX2, PEG10, PHAX, PHLDB1, PIK3C2G, PIK3R2, PIP5K1C, PMS1, PNMT, POC5, POLE2, PPP2R5C, PRKACA, PRKD1, PRPF6, PTPN12, PUS10, RAB2A, RASA2, RASSF5, RBM24, RPS29, RTKN2, SANBR, SCN8A, SCRT1, SCYL2, SFI1, SH3PXD2B, SLAIN1, SLC35A3, SLC61A1, SLX4IP, SNIP1, SOCS4, SPOPL, SYNE2, SYTL2, TMEM62, TMEM86A, TOP6BL, TSPAN3, URB2, WBP1L, YTHDC1, ZNF431, ZNF599

Column: 41398_2022_2236_MOESM4_ESM.xlsx-Sheet1-Unnamed_6
Caption: Supplementary table 3 | Differentially methylated regions (DMRs) identified in the case-control study
Genes (105): ABHD14A, ACY3, ADRB3, ALDH5A1, ASZ1, BRME1, BSCL2, C12orf42, C1orf94, CACNG2, CALCA, CD47, CDK5RAP3, CEP126, CFLAR, CLDN9, COMMD1, COPB1, CPLX1, CSNK1G3, CTBP1, CYP2W1, DEPDC1, DNAAF1, EI24, ELMOD1, ERI1, ERICH5, ERLEC1, FGF19, FUCA1, G3BP1, GALNT9, GFRA1, GPC2, GRHL2, HLA-DPB1, HSD17B11, HSDL1, INF2, INKA2, ISLR, KIF3B, KRTCAP3, LATS1, LCE3A, LDHD, LST1, MAPT, MEN1, MEST, METTL17, MGAT2, MPV17L2, MRPL24, MRPL54, MRPS18A, MTMR14, MTMR4, NR4A2, NUP155, PAPOLB, PCDHA6, PCDHB16, PLEC, PPA1, PPP1R12B, PRDM2, PXDN, RADIL, RFX7, RGMA, RHOU, RIBC2, RIF1, RLIG1, RPL36AL, RWDD3, RYR1, SAMD11, SCRN1, SDK1, SEC24C, SHMT2, SLC27A3, SLC35B1, SMC1B, STAG3, STAM2, STRADA, SYCP1, TCF7L2, TCP11L2, TEKT1, THBS1, TMEM115, TMEM254, TNFSF11, TRIM15, TSPAN4, USP15, USP21, USP6NL, ZNF225, ZNF385D

Column: 41398_2022_Article_2236.nxml--Unnamed_6
Caption: of them were brain-blood correlated. The top 10 significant DMRs were listed in Table **3**  Top 10 DMRs identified in the case-control study and between GAD and OCDGeneWDR19/TSPAN4DIRC2ITGB1LDHDSYCP1CYP2W1FAM172AIQCC
Genes (7): DNASE2, JPT1, MNS1, PEX11G, PSMB4, RALGDS, RIOK3

Column: 41398_2022_Article_2236.nxml--Unnamed_15
Genes (5): ACIN1, DNAAF5, LDLRAP1, SCRT1, TOP6BL

Column: 41398_2022_Article_2236.nxml--Unnamed_5
Genes (8): CD47, CPLX1, CYP2W1, FUCA1, KRTCAP3, LCE3A, RWDD3, USP6NL

Column: 41398_2022_Article_2236.nxml--Unnamed_11
Genes (9): ARB2A, CYP2W1, IQCC, ITGB1, LDHD, SLC49A4, SYCP1, TSPAN4, WDR19

Column: 41398_2022_2236_MOESM8_ESM.xlsx-Sheet1-Unnamed_6
Caption: Supplementary table 7 | Differentially methylated regions (DMRs) identified between GAD and OCD
Genes (41): ADGRA1, ARB2A, ASZ1, ATPSCKMT, C12orf42, C22orf39, CALCA, CCDC177, CCT5, CDX1, COMMD1, CYP2W1, DDIT4, DDX60L, FAM193B, FUCA1, HLA-DPB1, HOMER3, HOXD9, HSPBAP1, IQCC, ITGB1, LDHD, MEN1, PANK2, PCDHB16, PIGV, PON1, PSKH2, RWDD3, SLC2A10, SLC32A1, SLC49A4, SYCP1, TEX26, TSPAN4, TWIST1, UNC45A, USP6NL, WDR19, ZAP70
